Paper: PMC10599805 (part 9 of 18)
Gene lists read by software from the paper's tables and supplementary files (Rummagene). Names were converted to human gene symbols, whatever the organism studied; row order is not kept.

Column: res-133-791-s002.xlsx-Type_II_Myonuclei_Markers-Unnamed_27
Genes (988): SLC16A7, ANKRD33B, MTHFD2L, NMNAT1, GBX1, NMRK2, TOGARAM2, LANCL1, NNT, XPC, NPHP1, ADA2, MBP, CAMK2D, TTLL3, IMMP2L, COL4A5, MT-ND3, CNNM3, ADAM23, TMEM143, GOLGA8B, TCEA3, MED25, PGM5, CCDC91, RPL29, EIF2D, GNPTAB, DAP3, KLHL24, CSE1L, TXNIP, CYFIP2, GRB10, ANXA5, ZNF433, DBF4B, NGDN, CLIP4, NME3, OTOGL, STRIT1, SDK1, EVI5, NPAS3, MT-ATP6, PBX1, ZNF385D, ARHGEF6, OCRL, MEI4, LDAF1, RPS5, AIG1, GREB1L, RPS11, XIRP1, PFKFB1, NT5C3A, PALMD, SNED1, TNNI1, MGST3, SORT1, RPL7A, SPG7, TM2D3, KCNN2, PTPN14, L3MBTL4, TTN, TAF13, VPS8, KDM5D, FGF6, PLPP1, DLG2, N4BP2L1, SOX6, CRIM1, SLC4A7, JPH1, ANGPT1, ENOX2, GAS2, ROBO1, NCOA1, RTCB, FRMD6, GANC, CHCHD3, TCF4, CLIC5, ZNF644, TPM3, ANGPTL1, KHDRBS2, FOXO1, KIAA1217, SLC3A1, AMY2B, HOOK2, DPYD, CCPG1, ZNF91, BLCAP, PDLIM3, ATRNL1, ROS1, TPRG1, FOXO3, TNNI3K, ENDOD1, TFDP2, APIP, N4BP2L2, FGGY, ABHD1, NRP1, TMEM38A, MYH3, VWA8, VSIG10, ZNF595, TP63, ANK3, ANO6, KANTR, ARHGAP26, CALM2, TMEM182, SLC36A2, ANKRD16, COL5A2, ITFG2, ENPP4, TMEM120B, SERHL2, RPL13A, RPL12, PHKG1, MYL12A, SPOCK1, DOCK4, PLPP3, EPRS1, SH3RF3, NAV3, FYB2, THSD4, PRSS23, PPP1R14C, SLC22A3, HDAC9, AHI1, SFMBT2, PRKCQ, UGT3A1, CDC42BPA, COQ10A, LRRC66, HAGH, SLC49A4, GRPEL1, SOS2, AGBL3, TLCD4, MYBPC1, RALGAPA2, EEF1G, CCDC192, DRC8, ETV6, TGFBR2, CARS2, ZNF608, RPS6KA3, ABHD3, ESCO1, CLIP1, TMLHE, MSS51, DEPTOR, PCSK5, MLF1, GOLGA4, PRKD1, KREMEN1, CEP128, SH2D1B, BRD10, ACSS3, FRY, CAPZA2, CHST15, BTBD9, CKM, CMSS1, DICER1, CDK13, METTL17, TNNC1, SLC7A6OS, VPS13C, RBFOX2, BCS1L, KIAA1671, ACADM, UQCRB, MEAF6, SEPTIN1, SHPK, AMPD1, OGDH, ALAS1, SPIRE1, DNHD1, VGLL4, RFX7, INPP5B, IRS1, PRKCH, FSD2, ATP8A1, TCAP, HSPB7, NAALADL2, SH3RF2, ANKRD36C, SLC25A34, SGPP1, C5orf22, PRKG1, RPS16, ASB14, SLC47A1, PATL1, SKIL, MAP3K15, RYR3, AGPAT3, MYLK2, RPS14, LMOD1, CALD1, MED21, MSRB1, SBK1, IQGAP1, BCAS2, HYAL4, PIK3CB, PTS, TNNT3, UNC13B, TAS1R1, EXOC3, CHKA, MYBPC2, KCNC4, LPIN1, SYNPO2, SUGCT, AMOTL1, AKIRIN2, WNT9A, RPL27A, EDF1, FHOD3, RFTN1, PTPRK, DDX39B, CKMT2, SPIDR, CHSY3, SORBS1, MACROD2, TEAD1, HECTD1, EGLN1, POPDC2, PAK1, TNS1, PNISR, NDFIP1, KCNS3, TET1, AHNAK, DSTN, PRADC1, LRRTM3, CFLAR, ACSL1, PDZD2, CALM1, RPS13, IDI2, GUCA1B, NPEPPS, ACTN2, ITIH6, MPG, ACOT11, GAPDH, ISCA1, ESRRB, DNAJB1, CIZ1, KLHL29, CIMIP2B, LAPTM4B, TMEM178B, EYA4, C15orf40, XRRA1, PSMD11, BMP8A, SPCS2, SLIT2, WWOX, ZNF254, PEF1, MOB3B, AHCYL2, VCL, GALNTL6, APPL1, ATP2A1, TMEM14B, FBP2, NTAN1, UNC13C, SREBF1, FBXO32, SNX2, FAM110B, EMC1, CAPN7, ATCAY, CA3, ICA1L, SACK1B, PDE11A, SLC44A5, CHPT1, MYL2, BICC1, APOD, ACADSB, PRR16, LRRFIP1, FAR2, TPK1, AMPD3, SIK2, APOBEC2, DUSP1, YLPM1, RPAP1, COL4A3, TRIM56, ANKRD9, KAZN, PRKAA2, TMTC1, NME9, MLIP, RASA4B, TEAD4, MT-ND4, ATP2B2, MNAT1, SMURF1, LAMA2, MYL3, RPL37A, RPL35, TERF2IP, DPF3, CHURC1, ZNF207, STRADA, MDM2, LSMEM1, MRPL19, LARS2, GLG1, DNAAF9, ANKRD2, TMEM108, ASB9, MDH1, ACTB, ARHGEF7, LRRC2, PIWIL2, ANO5, ADIPOR2, GLIS3, GPLD1, ELL2, RFC3, USP6, BMERB1, PBX3, C10orf71, USP24, NCALD, DOK5, ACSS2, PFDN5, STAG3, GOT1, MYO10, KLF12, STEAP1B, PTPRG, ABTB2, ZNF638, LDLRAD4, RPL10, STRIP2, ECM2, JMJD1C, LRRN3, THRB, KCND3, HBB, ZBTB16, RBM12, NINJ2, NUCLEOLIN, MT-ND5, EIF4E2, YAF2, RPL38, GPD2, VEGFA, MLXIPL, SMYD3, ELOA, FAT4, CUL4A, TNNC2, TULP4, BNC2, GPD1L, DPP6, KNOP1, SLC12A2, LIMA1, RCAN2, ALMS1, RPL9, DECR1, CREB5, ABCC4, RPS15, ANKMY1, SH3BGR, SGCG, FREM2, MEF2C, RNPC3, RPL13, TBC1D31, TIMM44, GHR, CRTC3, TNS3, OPTN, AREL1, PRICKLE1, PROCR, LONP2, OSBPL7, USP54, COX18, DDX3Y, CMC1, TNNT1, DAPK2, RORA, SPTB, PDE8A, RIF1, ZNF398, MCU, SSPN, LRRC39, RPS27A, CASC3, EFCAB13, NDUFS1, ABHD2, SCART1, MTSS1, EIF2B3, GPATCH2, LIMCH1, ABCC5, CFAP61, MYH2, JAZF1, KLKB1, MIPOL1, B3GALT5, PANK1, PFKFB3, MT-CO2, SLC35F1, ACYP2, ANKRD1, NFIB, PPP1R12B, ZEB1, KHSRP, EIF4G3, HOMER1, AGL, IL1RAPL1, UCK2, ACTN3, B2M, ATG14, BTD, RGMA, SPATS2L, RASGRP3, CEP170, SMARCD3, ADSS1, COA1, LDHA, GART, BCKDHB, SUMF1, ST6GAL1, PPARGC1A, ATOSA, SFXN4, NEDD4L, MT-CO1, SEMA6C, HIPK4, BTG2, RPS24, TBC1D4, SEMA3C, ZFP2, CTNS, HIVEP3, PARM1, IL6R, ZNF493, RPL41, WSB1, PTEN, NWD1, TENT5A, PLA2G4C, RHOBTB1, KAT6B, PLIN5, HECTD4, PHF3, TPM1, HCN1, GREM2, ASAH1, ZNF331, PPP3CC, CCDC43, CTDNEP1, PXDNL, SLC20A2, INPP4A, PSMC6, PLCD4, GGT7, NPSR1, ADAMTS17, SLCO5A1, THRA, KLHL10, COQ8A, MYOM3, CSPP1, IL3RA, MACROH2A1, TSPAN15, CDK14, BACH2, ZNF423, MDFIC, PLXDC2, NOS1, SMG1, HACD3, ATP1A4, DNAJC1, GPC4, EEPD1, TRIM13, ZBTB7C, USP53, DGKB, PMS1, TBX15, CRLF3, MYOT, SLN, TPT1, MAP3K7CL, IL12RB2, MUC20, GSAP, SESN1, FBXW7, ALDH1L1, PTPN3, MRRF, HSPD1, SON, COX6A2, GRIK2, MEGF10, VDAC3, DOCK5, PPP1R3B, CLK4, HBA2, SEMA6D, PPP3CA, SLC7A6, EXOC4, MBTPS2, G0S2, CDIN1, ZMYND8, CAMKMT, NEB, PPDPFL, FKBP5, NDUFB6, LRP4, FBXL17, ADAMTS19, ATP2A2, RASSF3, LMBR1, OSBPL9, MYL1, HS3ST5, GPR157, ULK1, RPS6KA2, CTNNBIP1, TPI1, ABI3BP, RALGPS1, ABCA10, BSDC1, MT-CYB, FLNC, CD38, CEP85L, PRKDC, PRKAG3, WNK2, SPECC1L, PLCE1, BEST3, RAD23A, SLC71A2, RNF180, MT-CO3, PHKA1, RPS23, PER3, ASXL2, ENOX1, ZBTB20, QKI, SLC38A4, E2F8, RHOBTB3, DIPK1A, MACF1, FAM168A, OSBPL6, SRPK2, WIPF3, MAP2K5, INTS12, TDRD3, ANLN, SLC8A3, WDR75, RBMS1, PERM1, MAP3K14, SYPL2, RBM33, PTP4A3, ZNF516, RPLP1, GRAMD1A, TTLL7, FARP1, DNAJC4, YTHDC2, PTK2, STX16, FAM120A, HOXC4, XPO4, FAM186A, SORCS1, ANXA4, MED13, YY1AP1, SKIC8, PTPDC1, NFIC, DDAH1, PCNT, PCMTD1, EXOSC10, LRRC9, KCTD8, MPHOSPH8, ATP1B4, MET, RNF111, PPP1CB, MYOM1, CPED1, TPM2, RNF150, ZDHHC14, ZNF827, MDM4, COX20, MAST2, EGF, NRG4, MICAL2, TLN2, TBC1D1, PAM, EIF1AY, MYL11, HNRNPA2B1, LYSMD4, TTLL11, ZNF385B, SLC38A1, ZFYVE9, ARHGEF12, HSDL2, ZNF552, PCDH9, WWP1, MCEE, MYH7, EPHB1, TMEM266, SLC16A1, TMEM164, WRN, TNNI2, ZNF273, MAP2K6, PHTF2, RPL18A, FOXP1, VGLL2, ARMCX4, CEBPG, CMYA5, SLC25A36, HS6ST2, PRELID2, C1orf21, HMGN3, BHLHE40, AP2M1, ABCA5, USP9Y, MRPL23, UBE2H, NRG2, NFYC, NQO2, MT-ND1, MROH7, OGFOD1, MAMDC2, ATF1, SPTBN1, MYO18B, AKAP6, MAGI1, BSG, RBM20, TMEM131L, RPL22, ANK2, ZNF106, ZC3H6, FHIT, RBM4B, ARMC8, CRAT, SMAD5, LMCD1, FNIP1, POLB, RPS18, OXNAD1, MT-ND2, SLC7A2, MYH9, LCLAT1, MYLK4, ARPP21, FEZ2, RNLS, TTC3, PKM, OSBPL8, EHBP1L1, ITGA3, IRF2BP2, EFCAB7, ASB5, RPL21, LEPROTL1, SMTNL2, MPZL1, PCBD2, ALPK2, CALU, CDH20, ZNF248, HADHB, CSAD, TRIOBP, TMEM135, MYH1, SMIM12, SIMC1, MYRIP, OARD1, ANKS1B, DENND2C, DES, TRIM7, ETS2, ANKH, RPL6, MB, STK33, EGFR, PSTPIP2, PLCL1, B4GALT5, LUC7L2, BCL6, MSH4, GAREM1, TUT4, STRN, PDGFC, NIBAN1, CERS6, ESRRG, ZNF521, SCP2, RUNX1, PDE4D, AFAP1L1, TMEM233, HSPB1, DYNC1I2, RPS6, COL28A1, TSPAN5, COLQ, PDXDC1, MED28, MAU2, FAM13C, GSE1, FBXO40, CCDC62, EYA2, XPO5, RETREG1, RC3H1, MAOB, CLMN, ARF4, CDC37, TLE1, PLN, INPP4B, PRDX3, ACAT1, FLRT2, CELF2, SLC25A12, FAM184B, SLC16A10, LNPK, FGD4, GLRX, RAP2C, LRRC3B, PTPRQ, CCDC171, ATP5ME, DST, UGP2, KALRN, COQ9, SLC25A21, CTSC, RRAD, ARL15, ORC5, MAGI2, GSTM2, GOLGA8A, AHCYL1, DIAPH2, KCNQ5, TRMU, CADM2, ACTA1, ARHGAP6, ME1, MYL6B, ZIC1, ANXA2, HECTD2, CEP112, CD36, PDK4, SREBF2, ARHGAP28, MAN2A1, ST3GAL1, KHDC4, PAIP2B, FBXL4, TLE4, INTS14, NKAIN2, CATSPERT, FILIP1L, ARG2, PRRX1, RSPO3, SMU1, KLHL38, ABLIM2, PDE5A, PPIE, WDPCP, MAGED1, ZNF680, MLYCD, RPL32, POLE2, PHIP, ASCC2, VPS36, PDE7B, SAMD4A, ARHGAP18, SYNJ2, GPI, TGFB2, NEK10, MYO5A

Column: res-133-791-s002.xlsx-Hybrid_I-II_Myonuceli_Markers-Integrated
Genes (1469): DIAPH2, KIAA1217, CAMTA1, FLNC, IGF1R, HOOK2, NFIB, PCYT1A, CCDC91, PPM1D, LRP11, ARID2, ARMC2, RAPH1, KDM4C, CKMT2, KBTBD12, BTBD1, EIF4EBP2, PSTPIP2, METTL15, PLCL1, YBX1, LY75, CDC40, TXLNB, KCNB1, HES1, MAP3K5, ACAT1, TOB2, MICU3, UBC, DZIP3, LRRN3, PPFIA4, TMEM131L, RPL31, PKIA, SDC4, TXNDC11, DHRSX, PCCA, TRIO, EIF3J, COL10A1, IBTK, TPM2, HSPB6, NEDD4, PDS5A, NAALADL2, ABCA5, GAREM1, RPL22, SPRTN, KCTD8, NRIP1, MAT2A, ABRA, STEAP1B, TMEM178B, PRKAG2, PRKCA, RASA1, KLF10, LYPLAL1, ZFAND3, CORO1C, DISC1, ZNRF3, DENND5B, PRKG1, SIRAL2, GTF2I, GNPTAB, ABLIM2, CRPPA, UBQLN1, ESRRG, NCOA1, ATP1A4, TNFRSF1A, ZMYND8, ARHGAP29, FOXP1, HERPUD1, STIM1, EXOG, NCEH1, SETD2, TERF2IP, SYT2, OXNAD1, COBL, NSMAF, ACMSD, SFRP4, ATP6V1F, KATNA1, MYOZ2, GRB2, BANP, CHKA, PIBF1, KCNMA1, SCFD2, ZNF254, DTWD2, SLC25A25, TBC1D1, DRC8, TNNI2, TPM3, PRKCE, PPARGC1A, SLC38A1, CCNYL1, SLC16A1, FARP2, SMTNL2, ZNF516, TNNI1, MEF2C, SLC44A2, ATP8B1, ASB14, RPS25, DOCK4, KANK1, LRRC39, HADHA, ANKAR, ESR2, CALM1, CNOT6L, DOCK10, CCSER2, MTA3, VSIG10, HIBADH, CPVL, ANO5, EPS15, SLC11A2, PARN, RPL41, DPF3, UNC5D, BACH1, TTLL11, CLIP4, HIVEP3, G0S2, WASL, ZNF556, MAPK1, RPL8, PROX1, UBAP1, ARIH1, FNDC3B, GPD1, SPAG9, MYH7, TAFA2, BACH2, ATXN1, S100A11, ATXN10, ARPP21, VPS50, IL12RB2, NRG2, TM6SF1, CDC42EP3, RPLP1, TSHR, SMYD1, BICC1, RCAN2, RNF157, FBXW7, TMEM120B, FAF2, PPP1R3C, MAPT, ASTN2, WDR37, EIF1AX, RAB8B, COX5B, GPATCH8, ETV6, FAM151A, TNNC1, MLXIPL, BABAM2, COL13A1, TRPC4AP, MAP3K19, TMEM182, SF1, TNRC18, ANKH, COX7C, ATP1B1, SLC25A21, AGL, ETS2, ZNF106, CPT1A, SLC7A6OS, FAM181A, FGF13, RPL7, AMD1, LYG1, FBXO32, MGST2, TPM1, TOP1, DDX51, RPS19, DDX60L, MTSS1, ATP6V0A1, CYTH1, KCND3, HAT1, SEPTIN9, MAP1LC3B, TSPAN7, ITIH6, RBL1, DOK5, IP6K3, OGA, SCMH1, PSMB1, QKI, IQGAP1, ZNF48, HSDL2, LCLAT1, MT1X, SYTL3, COLQ, ARID5B, FRAS1, MEF2D, UQCR10, CALD1, RPS2, FAM13C, PRKCQ, ABCG1, SLC26A5, BMERB1, FABP3, HSPB8, UQCRB, DNAJA4, S100A1, IL17D, CD302, PIR, RAB2A, CDIN1, XIRP2, SLC30A9, FBXO40, PKP4, NKAIN2, CLASP2, USP2, CADM1, BLVRB, RPS12, RPS4X, SIL1, AKAP1, MFGE8, MBP, KAZN, SMAP1, HDAC4, CACNA2D1, ACOT13, CRK, RHOBTB1, PMP22, SIN3A, PDK4, STK38, USP13, RPL37, MYLK3, IER5, FOCAD, FHOD3, RPS24, EPHX1, SPPL2A, MRTFA, CCDC198, PLCL2, SYNCRIP, ANKRD23, RPS14, CBL, EYA4, NFKBIA, JUNB, SSH2, RIN2, DECR1, ENOX1, FLRT2, LGI1, CHP1, CHCHD3, AEBP2, MT-ND4L, RPS13, CAMK2D, PTP4A1, COQ10A, IGFBP5, ZHX2, GLRX, BTBD16, NEXN, STARD13, TEAD1, MT-ND3, RPL15, ABCB7, MYL11, CNGB3, MBNL2, FBXO11, PARD3B, LRP1B, NSF, TBC1D5, MIA2, UBR1, PHACTR4, SH3GLB1, PLIN2, RNLS, HIGD1C, LRRC7, ANKRD39, KMT2D, KCNN3, SLC41A1, SLC25A4, USP54, ATP2B4, PI4KA, ACYP2, XIRP1, MXD4, VCPKMT, TLN2, SKIL, PPM1L, BLCAP, GATAD2A, MINDY2, IL1R1, RPL29, CFL2, SLN, SLC16A10, TRIM2, VPS13C, KLF12, ERO1B, CCN1, FNDC3A, GIPC2, MMP24, SLC60A2, MAML3, VPS13A, KNOP1, LIMK1, ASB10, RPL27A, ATOSA, NR1D2, PACRG, NNT, LMNA, PPP1R10, KAT6A, PDE4D, LATS1, TOM1L2, ZC3H12C, COX6A2, OBSCN, HERC1, HS3ST5, PPP1R3A, COXFA4, VPS13D, TMEM67, BCL2, SBNO1, REV3L, XPO4, RPL10A, PDLIM3, PKD2L2, AKAP9, CFAP100, GAS2, RPL23A, OTUD1, FBXW4, SNN, TESK2, MYL6B, TSPAN8, ACSL1, COX20, YAP1, MYOM3, BCO2, ACADM, NUP210L, MLYCD, RPL13, DPYD, ATP5F1A, SVIP, RPL34, UBE2E2, IMMP2L, GABARAPL1, TSPAN3, SRPK2, ANKS1B, RPL17, CASZ1, MDM2, CPT1B, AGTPBP1, TP63, CMPK1, WNT9A, AHI1, NSD2, ETFDH, MLIP, LAMA2, PPP1R1C, HADH, EIF2AK3, RRAD, ADAMTS17, BCKDHB, RPS26, YPEL1, SMARCC1, ZC3H7A, ARB2A, RDX, MANBA, CERS4, CAVIN4, ARHGAP10, ZRANB3, EEFSEC, TAF1, ATOH8, RPS28, B4GALT5, IL6R, PHKA2, MBD6, FNIP1, SPMIP1, PPP1R2, ANKRD1, PPP1R12B, PRRX1, TBC1D23, LPP, PADI2, PDE8A, GAB2, SPRYD7, SPIDR, SEMA6A, MPV17, TTC7A, GARNL3, ARHGEF12, FGD4, SLC16A4, RPS5, IFNGR2, TARBP1, PTPRQ, PPDPFL, PTEN, TEP1, RPL23, FHIT, BICD1, BDH1, STRADB, TBC1D12, SAT1, ANKUB1, SLC49A4, DAB1, ZNF827, ZNF423, ATP6V1H, ILRUN, GPD2, ABLIM1, PRKACA, FAU, WDPCP, ATP2A2, VPS8, COP1, ANK3, ST3GAL6, FUS, CC2D2A, RPS6KA5, DNAJB6, ERBIN, MYO5A, ELF1, ATP8A1, DDAH1, USP24, MACF1, COL4A3, IGFN1, SVIL, MICU1, RPL18A, ESRRB, LUC7L2, ALPK2, WIPF3, EGLN1, BIN1, TMEM108, TFDP2, MYL12A, LARGE1, TAS1R1, MAN2A1, MTHFD2L, RGS3, RPS6KA2, ZNF780B, RTN3, ARHGAP24, HS6ST1, RPS18, ANAPC10, DNAJC2, HSPB1, FAM219A, ATP5PF, LMTK3, CLOCK, RPS16, ANKRD28, NFATC3, LAPTM4B, TP53, PDE5A, PPP3CC, USO1, ZNF680, PFKFB2, RAI1, NFIC, GBE1, SRL, NCOR2, TLK1, ABCA6, UBXN2B, HDGFL3, STX5, MAPRE2, MED13L, SLC2A11, LPIN1, NUDT4, RASA4, TEX2, NFE2L3, CASQ2, TOMM7, NME7, MAX, DIS3L2, TBC1D8, MYH2, FAM168A, MKNK1, JUN, MAP3K14, PABPC1, ENAH, NDUFB10, ME3, LRMDA, TRIM72, SLC44A1, SPATS2, SPAG16, MRPL19, DDX5, CREBRF, INPP4B, RPL19, RAB11A, TPT1, CHCHD2, CRYAB, NR4A3, PLA2G12A, SLC7A5, SMPX, LMOD2, IFITM10, RNF180, TECRL, MT-CO3, MAN1C1, SYNE1, PAM, MAST2, MMP2, SGCE, PPARA, ACTA1, MAPKAPK2, BCL2L1, ACACB, RYR3, RBM23, CERS5, TCAP, RPL39, GBX1, NFE2L2, CFD, FOXP2, KLHL8, TGFB2, NRAP, PCGF5, CDK17, RUFY1, ARHGAP42, CYSTM1, CADM2, AUH, SLC22A23, NPAS3, ZNF462, GOLIM4, NPHP1, PLAA, TAF3, DR1, KDM2B, ATP5F1E, EVI2B, CRLF3, PTPRJ, TMEM150A, PTPN1, NGDN, RAB11FIP3, DNAJB5, TGFBR3, ZFP36, FAM184B, COX4I1, KCP, DNM1L, SLC35F5, ACADVL, PATJ, LCOR, UBTD1, UBA52, BNC2, ZNRF1, MCPH1, NRP1, SMIM8, ZNF385B, CCNK, IER2, TENT4B, FBXO10, HACD3, ABCC9, RNF34, ANGPT2, MPDZ, AMPD3, OTOGL, TBC1D22B, FOXO1, RNF121, GREB1L, CRYBG3, SLC16A7, VPS72, PYGM, TMCC2, MARK4, IDE, FTH1, CHRND, ATP2A1, QTMAN, MTCP1, HADHB, CEBPB, B3GNT5, RPL35A, UVRAG, FGGY, APPL1, CDKAL1, TTC7B, STK33, SLC25A34, FEZ2, AHCYL2, MTUS1, ABTB2, VGLL4, BTG2, PARM1, LATS2, PALMD, AHCYL1, RPL27, SLC9A8, JAK2, ASCC3, MAGI2, SORBS1, RIF1, CPD, EIF4E2, DTNA, SCARB2, DNAAF9, MROH7, MCRIP1, TMEM164, YBX3, CEP83, PREX1, CDR2, LSS, PRKAA2, PLXNA2, CPSF4, ATM, TRIP12, GBF1, LPAR6, TRIM13, RBM20, TNNC2, CRIM1, PPME1, AZIN1, TTC23, RPL12, TXNIP, SLC9C2, EEF1B2, ATG7, PARD3, AKAP13, MYH7B, ZDHHC3, MPP7, OSBPL8, SPIRE1, EPHB1, SOBP, PKIG, SAMD8, FKBP5, NOCT, TBCK, DUSP1, H1-10, EEF1A1, GGT7, MBTD1, ZNF568, COX7A1, MDH1, MT-ATP6, ASH1L, RPS7, CALCOCO2, AOPEP, PIK3R1, SLC22A31, KIAA1958, AMOTL1, NR4A1, CMYA5, PRSS23, UMAD1, PANK1, ITGA3, ANOS1, FCHSD2, AFDN, SUGCT, ZMIZ1, PER3, ZNF704, MYOM1, ANKRD52, COQ8A, ST3GAL2, RASA4B, KMT2C, PTCD3, ICE2, KLF13, CDK8, SCP2, IGF2R, ABCA10, GALM, TNNT3, NAP1L1, NDUFB9, AAK1, APBB2, FMNL2, ATG10, CUEDC1, FOSL2, MYH11, UQCR11, TTC39B, INSL6, WDFY3, CHCHD10, C19orf12, PRSS48, CDH13, B2M, SEMA3C, SH3D19, ZNF710, PRICKLE1, TECR, FNIP2, RPL7A, ATP5F1D, LTBP1, CKM, LRRC8D, SMARCAD1, RIC1, LMBRD1, KLRD1, THRB, PACS1, ANGPT1, RALY, CCNL1, RPL26, NFIA, SRSF4, ST6GAL1, PTPRK, CGGBP1, SIX1, GSN, CAPZA1, RTN4, C1orf21, CTPS2, GLIPR1L1, NFAT5, LRRTM3, TMEM233, C10orf71, VIPR2, TPD52L1, KCNQ5, RPS23, RPL30, ANKRD12, BCL6, PER1, MAOB, MT-CO2, UBB, SPAG1, TFPI, GPD1L, TULP3, R3HDM1, RNF213, ZNF207, AFAP1L1, RPS11, TYW1B, KLC1, CTNNA1, KLHL41, SEC14L1, CANX, MYL2, CUL3, JAK1, NF1, C12orf75, ZCCHC9, RBFOX1, UBAC2, ERRFI1, MT-CO1, FXYD1, TBL1X, GTF2IRD1, OSBPL6, LRP4, PGAM2, ALK, HHATL, TRIM44, ATP1B4, PRR16, USP3, CLIC5, MET, CCDC59, TMEM245, WWOX, MAGI1, SUPT3H, ADGRA3, SPOCK1, DAP3, OSBPL1A, RNF11, ANKRD2, TOGARAM2, RUNX2, ST3GAL3, MYOM2, CAMKMT, PLPP1, TRA2B, SUMF1, MACROH2A2, PCSK6, ADSS1, TMLHE, NRF1, RPL37A, HSD17B4, HEATR4, MYH6, RPL28, GAPDH, GRAMD2B, YAE1, RYBP, NT5DC1, HECTD2, MIDN, ACSS1, MT-CYB, IGSF11, REC114, POLR2A, ZSWIM6, KPNA3, TRIM54, MUSTN1, FANCC, STAU2, TNS3, CYP2J2, DNAJB2, REEP1, STAT3, MED4, SLC35F4, RNF168, SLC7A6, RPS29, TNNT1, NNAT, CACNA2D3, PFN2, TDRD3, NDUFS4, SLC47A1, ACBD6, NISCH, GNA12, SGCG, TGFB3, LRRC23, PPP1CB, MTTP, PIK3CB, STAU1, DES, ATP1A2, FOXN3, NIPSNAP2, DENND4C, G3BP2, KMT2E, LRRC38, PKD2, AGAP1, C1QTNF7, CPEB4, STRIT1, SLC43A2, ANO6, SLC22A5, HMOX1, TBC1D4, IPO7, RERE, PALLD, FAM110B, LDHA, SEMA6D, ALMS1, AFF4, SMG1, TEAD4, YWHAQ, COLGALT2, TCF7, FILIP1, PRUNE2, EGR1, UBE2R2, FBXL17, TFRC, MYL3, PDZRN3, EYS, SHLD2, KLF9, RPS21, RPS15, ADAMTS19, STOX2, RPL10, DSTYK, SMC6, MIPOL1, MAP3K12, DLGAP4, ZNF585A, CTNNA3, ARHGEF10L, FILIP1L, MYO1E, CCR3, PBX1, BEST3, PLCE1, LSMEM1, RAF1, NR6A1, ME1, RBMX, SLCO5A1, CMSS1, EPB41L5, RPS15A, GSE1, STK40, PITPNM2, EPB41, CASTOR2, R3HDM2, SIK2, DLG2, HDAC9, PCNX4, ARHGAP12, BLTP1, RBFOX2, PPFIA2, TFCP2, DLG5, RPL32, CBFB, XPO1, BRAF, TULP4, AFG2A, CLYBL, PPP1R9A, ZNF609, ANKRD11, LDLRAD4, TNIK, EMC3, TRPM7, HSPA9, DAPK3, DPYSL3, LGR5, ACSS3, ZBTB38, FTL, RAPGEF1, SLC24A3, RPS27, BAZ1A, KDM3B, RASSF5, PABPC4, NUP98, RPL18, VCP, DENND1B, GRIK1, ACSF2, RPLP0, P4HA1, GRB10, SLC28A1, PIK3R3, ELL2, TCF7L1, DGKD, DPH6, PPM1K, LIMK2, ECH1, CUX1, ASB8, CDK14, ID1, ACTN2, DHRS7, COL4A5, PARVB, SQOR, PTGES3, RALGPS1, RPL21, STAG3, HERC4, SGMS1, PTCD1, SPRED2, ALPK3, PLCB1, VWA8, MACROD2, OSBP2, THOC2, PGCKA1, CSTPP1, MT-ND4, SF3A3, NIBAN1, PTPN9, SLC1A3, LRBA, RPL24, SOX6, SORT1, H2AC6, GNG12, SIRT5, C1RL, NCOA3, SFMBT2, PERM1, RIPOR2, MROH8, EIF4G3, SRA1, TTN, ZNF274, DEPTOR, RFTN1, CD63, RPS3A, ERBB4, HINT1, KIAA1671, RREB1, TGFB1, DST, ZFHX3, PFKM, PPM1G, CHPT1, PDE7B, CAMSAP2, SLC4A7, SLC36A2, ACOT11, ARHGEF6, PTPN3, SAMD4A, ASB18, SEC13, AGBL1, UACA, RALGAPA2, CELF2, ARHGAP23, B4GALNT3, TMEM117, SACS, SFMBT1, HS6ST3, PHKG1, ETF1, STRN3, ARSG, ENO3, GLIS3, MAPK8IP3, ADCY9, CEPT1, CEP112, BLTP3B, LRRC2, MAP2K6, ACSS2, PIGB, PLIN5, ANKRD17, HDAC5, SPEN, FHL3, BCL2L14, GCLM, PTRH2, SDHD, NOP58, ASAH1, TMEM135, FMNL3, ESRRA, TEF, ST3GAL1, GAB1, CEP128, FGFR1, PHLPP2, EEF1G, NDUFA1, SLC25A20, EXOC6, IFT43, KLHL29, GULP1, AKAP6, NEB, SPMIP2, LNPEP, PFKFB3, SLC35D1, ABCC1, RPL13A, CEP85L, STK17A, SEC24A, PPP1R13B, MAFG, DNHD1, ZFYVE9, NT5C3A, VDAC3, HSPB7, DLG1, RELL1, ZNRF2, GHR, PTPN14, CSRP3, HBB, SFXN4, H3-3B, CDC42BPA, KCMF1, NAA30, SH3PXD2A, USP9Y, RPA3, STAG1, C1orf52, ANK2, OMG, RPL11, CES3, HEMK1, SLC3A1, RPS20, MYBPC1, SEPTIN1, MT-ND5, ABCC4, SSH1, RPL35, CBR4, PPP1R27, MB, NASP, AASS, NOS1, MT-ND2, RPL9, AIG1, NREP, MYH1, TMTC1, XYLT1, RASGRP3, RAB1A, BTF3, MRNIP, TMEM38B, CNNM3, RPRD2, RICTOR, FBXL13, CPEB3, RNF10, RHOBTB3, SLC22A4, SCGB2B2, RSU1, CLIP1, BCAR3, SLC22A3, WDR20, CISD1, CNTFR, JAZF1, MCF2L2, MYBPC2, THSD4, RPL36, TENM3, LPL, NKAIN3, CA3, PDE4B, DYRK1A, VRK2, ANGPTL4, BCAR1, AUTS2, ERAP1, ABCA9, PKM, AQP7, GPATCH2L, BTBD9, RPL38, MCL1, MAK, KLHL30, HK1, IDNK, CFAP70, MAP4K4, SCNM1, AFG1L, POLA1, URI1, SGCD, RBMS3, ATP5MC3, SLC25A12, FSD2, UBE2D1, TSNARE1, BAG3, MRPS7, POPDC2, FRY, C2CD5, DAPK2, ACTG1, MT-ND1, PER2, RPS27A, ADAM9, ANXA11, SRP14, CPLANE1, ARPP19, FOS, ABCB4, SQSTM1, DNAJC1, CEP68, TECPR2, NEK10, CBX1, KALRN, TMEM70, CD36, MRPS18B, ARF4, NHLRC2, PEX5L, HIVEP1, CRY2, UNC13B, PPARD, ITGAV, JDP2, LRIG1, EFL1, SLC20A2, SESN1, EBPL, CREB5, MYL1, DEGS1, GCFC2, BMPR1B, IFRD1, ITPR2, ZCCHC8, ARMCX4, FTCDNL1, MCU, IMPA2, HDDC2, SLC38A2, KCNQ4

Column: res-133-791-s002.xlsx-Hybrid_I-II_Myonuceli_Markers-Unnamed_7
Genes (1459): DPH6, PPARD, DAPK3, SLC7A6, MICU3, TECRL, FLRT2, CTNNA3, RYBP, KMT2E, CERS4, SIRAL2, CAVIN4, RPL34, ASB14, TRIM72, PPP1R9A, GLRX, PPP1R27, RIC1, MCL1, MROH7, FABP3, SMTNL2, SIK2, SPATS2, HADHB, KCP, RBFOX1, PRICKLE1, SLC9C2, ZNF609, VRK2, YBX1, CCR3, PRKAG2, PER3, COLQ, TAF3, IFRD1, ATP2A2, NISCH, VCPKMT, GGT7, RPL35, USO1, ZNF556, SLC36A2, SEMA6D, HERPUD1, ATP1A2, TMTC1, JAK2, STEAP1B, NDUFS4, RPS13, PTPRJ, POPDC2, TMEM38B, TEAD1, EMC3, BNC2, CPLANE1, NKAIN2, RTN3, CAPZA1, JAK1, GAS2, CPEB4, DPYD, ATP8A1, UBR1, HDGFL3, CRLF3, TMEM164, MT-ND3, NR6A1, PSMB1, PPM1D, LATS1, SMARCC1, TLN2, CRY2, HIVEP1, RNF157, HSPB7, FGF13, PKD2, STRADB, PPFIA2, CHCHD2, BTBD16, DOCK4, MACF1, ANKRD12, MAP1LC3B, FHIT, CUX1, PATJ, USP13, RPS19, MTA3, FAU, HADHA, SLC16A7, DOK5, R3HDM2, PPM1K, ZSWIM6, NCOA1, PIBF1, MUSTN1, RNF168, HSPB1, NRG2, NEB, ARHGEF10L, SH3GLB1, EBPL, CACNA2D1, AAK1, ZNF462, NAALADL2, ACYP2, USP54, MT1X, FMNL2, PER2, LGI1, CADM2, IDE, HAT1, GATAD2A, SMARCAD1, PLPP1, COX20, CERS5, KCNQ4, AFF4, SIN3A, FHL3, SQOR, IER2, TPM1, ABCC9, PHKA2, PFKFB2, EIF1AX, UACA, IFITM10, ANXA11, GNG12, IPO7, EEFSEC, GREB1L, KCMF1, TNNC1, TCF7, SUPT3H, AKAP6, SPIRE1, MT-CO2, PEX5L, GLIS3, PIK3CB, RNF11, KIAA1217, BANP, CA3, ADAMTS19, ZFHX3, RPL17, RPS27A, TSNARE1, ATP2B4, COX7A1, PKIG, TENT4B, RAB11A, ANKRD2, PLCL1, RPL7A, AQP7, PGCKA1, AASS, STAG1, PFN2, ERRFI1, ACBD6, SMYD1, TNS3, ZMYND8, LYG1, ABCB4, UBB, ANO6, SRPK2, MCF2L2, UBXN2B, RAPGEF1, AKAP1, FNIP2, SMG1, PLCE1, ME1, MIPOL1, RNLS, ATP5PF, RPS27, DENND5B, PTPN1, KDM4C, TERF2IP, PPME1, PTPRQ, JUN, GTF2I, TPM2, MYH7, TGFBR3, MYL12A, FGFR1, NRF1, EEF1A1, ARID2, INSL6, LDLRAD4, SLC35F5, BCAR1, TXNDC11, SORBS1, TSHR, SLC11A2, ACACB, DNAJB6, DSTYK, TLK1, DTNA, RBM20, ABCG1, CPEB3, CFL2, NREP, RPL27, ARF4, ABCC1, RPL15, PGAM2, DNM1L, PPDPFL, TMEM233, MYO1E, TRPM7, KMT2C, CDR2, GLIPR1L1, RPL29, ATP2A1, H3-3B, SEC24A, ZFAND3, GARNL3, NFIB, PPP1R13B, MDH1, FRY, ADGRA3, PPARA, TBCK, SYNE1, UBQLN1, NSD2, KPNA3, SLC9A8, RNF180, RBMX, IGF1R, ST3GAL2, RIF1, GSE1, CORO1C, HSPB6, ARB2A, ASB18, SVIP, CREB5, VPS72, KLHL29, AMPD3, PDE4B, SOX6, IDNK, ETF1, RDX, TNRC18, WASL, RPL23A, MTUS1, PPARGC1A, RASA4B, NF1, SLC2A11, RPL37A, TMEM117, RPL13A, ABTB2, CHCHD10, SYNCRIP, NFATC3, COX7C, PREX1, DNAJC2, TYW1B, ACOT11, FILIP1L, FOS, SLC43A2, SQSTM1, ZNF680, PHKG1, VCP, SCARB2, AFAP1L1, BCO2, TEF, SMPX, ANKAR, MRTFA, REC114, TBC1D1, PRSS48, STK17A, SDHD, PERM1, SPRED2, SYTL3, SIL1, NAP1L1, DLG2, SGCG, SPAG9, POLR2A, ITIH6, HACD3, PRKCQ, TAS1R1, TXLNB, KMT2D, DLG5, PARD3B, RNF34, PFKFB3, GOLIM4, KNOP1, TPD52L1, MAT2A, ANKRD39, SH3PXD2A, ATOH8, HDAC4, SPMIP2, BMPR1B, ITPR2, TMCC2, CANX, RPA3, OSBP2, LRP11, MTTP, SLC60A2, BICC1, HIVEP3, HS6ST3, QTMAN, CLASP2, ERAP1, TNNI1, ANGPTL4, PTPN9, RPS21, PCSK6, ACSF2, MRPS18B, OTOGL, OTUD1, COX5B, PALLD, RRAD, CASTOR2, COL4A5, TEX2, CD63, CACNA2D3, BCL6, IGFBP5, GCLM, XIRP2, AHI1, PPP1R12B, VPS13C, NR4A1, ATP8B1, VPS13A, MAFG, GPATCH2L, VGLL4, MYH6, WDFY3, MXD4, FILIP1, RNF10, MED4, CKM, SLC30A9, ABCA9, LRRN3, STIM1, FCHSD2, RPS18, KCNN3, EFL1, H2AC6, ANKRD28, TMEM178B, ATXN1, UBA52, CBL, ZNF710, ARHGAP24, AKAP9, SVIL, RPS24, SLC1A3, TBC1D22B, BLCAP, VDAC3, PTCD3, TTC39B, NEXN, PRKACA, STARD13, FBXO32, VPS13D, PPFIA4, ZNF516, TNNT1, RUNX2, FHOD3, CDC42BPA, CAMK2D, SLC7A6OS, TGFB1, KALRN, NUDT4, MPP7, COQ8A, PRKG1, MYH1, MCPH1, BACH2, EPS15, ANKRD52, ANO5, GRIK1, SEMA3C, SRA1, KDM3B, BICD1, CNGB3, SPRYD7, IL12RB2, BTBD9, TBC1D5, ARHGEF12, KLHL30, TBC1D4, VWA8, MT-CYB, FAM168A, ANKRD1, CSTPP1, SEC14L1, ACSS2, FNDC3B, TMEM108, SGMS1, MAGI2, C19orf12, MYOM2, CEP68, C1QTNF7, COL10A1, CPT1B, ZC3H7A, MKNK1, TECPR2, ERO1B, GNPTAB, PDS5A, HSD17B4, DGKD, FRAS1, PCNX4, MTSS1, WDPCP, ANK3, FTCDNL1, UBE2E2, CCNL1, FMNL3, IMMP2L, TFPI, ZNF704, TP53, NCOR2, MCRIP1, MT-ATP6, RPL18, ACTG1, MYOM3, RPL39, GTF2IRD1, RHOBTB1, SLC16A1, DHRSX, MT-ND1, NOCT, EGR1, UNC13B, ANKH, SPRTN, PRR16, CDC40, CKMT2, BAG3, YAE1, ERBIN, DEPTOR, GPATCH8, RPS3A, CCDC91, FAM184B, UVRAG, CRYBG3, CLIP1, GPD1L, CASQ2, PTGES3, CNOT6L, AGBL1, TM6SF1, NOP58, LRRC2, ASB8, SLC25A20, CEP85L, TFRC, ATP6V1H, DR1, ZNF207, ZDHHC3, SCGB2B2, TMLHE, SAT1, WDR37, IGF2R, MYBPC1, S100A1, PKIA, FAF2, ICE2, PI4KA, ANKS1B, RPL19, ASAH1, BCL2L1, SPOCK1, MAP3K14, RPL9, SMIM8, MPDZ, LIMK1, SPEN, NUP98, FBXO11, DDAH1, GULP1, XPO1, CRYAB, ACADM, CNTFR, LAMA2, HK1, UNC5D, CDK17, ANKUB1, MICU1, LRRC23, LARGE1, CD302, OSBPL8, GBF1, LRRC38, VPS50, RPL31, CCDC59, HDDC2, PRSS23, CCNYL1, ILRUN, SLC47A1, MLXIPL, RPS23, ABCC4, EIF4EBP2, FLNC, TNNT3, SLC25A25, SFMBT1, AHCYL1, KCTD8, XIRP1, FNDC3A, LRIG1, DPF3, RPS15, PABPC4, CEBPB, WNT9A, ANGPT1, RPS15A, NASP, SOBP, TPT1, NFE2L2, WIPF3, PLCL2, DNAJB5, TMEM135, NFIA, P4HA1, ZNF274, LATS2, MT-CO1, LPL, MAPK8IP3, FOXP2, IFNGR2, ATXN10, SPAG16, EIF2AK3, DHRS7, PDE8A, CLIP4, HBB, AGTPBP1, XPO4, RNF213, ACOT13, ENO3, PITPNM2, TPM3, SGCD, CDH13, DAB1, IL17D, PARVB, STK40, DENND4C, FBXO40, SLC41A1, STAT3, MINDY2, CADM1, SLC44A1, SNN, TGFB3, ESR2, IGSF11, PABPC1, CREBRF, CEPT1, PARN, TAF1, SIX1, SYT2, DAP3, ACAT1, BMERB1, ITGA3, ZNF780B, DENND1B, ZNF568, SLC4A7, ASCC3, RASA4, MYL1, NNAT, AKAP13, NT5C3A, PTP4A1, RERE, RNF121, FGD4, UBTD1, PACS1, ABLIM1, ABCA10, PRKCE, MIDN, TMEM120B, PLAA, MYBPC2, STRN3, MIA2, FNIP1, ZMIZ1, NRP1, MT-ND4, CLOCK, SFRP4, TDRD3, IL1R1, SLCO5A1, ZFYVE9, DNAJC1, POLA1, REV3L, LMNA, MAST2, WWOX, STOX2, PPP1R3C, SORT1, C1orf52, TP63, PLA2G12A, YBX3, FTL, NEK10, RHOBTB3, MACROD2, YAP1, KDM2B, CALD1, CFAP70, GHR, FXYD1, ASB10, UBE2D1, USP9Y, ASTN2, RPLP1, SCMH1, HS6ST1, STX5, BCKDHB, MAP2K6, THSD4, UQCRB, MAP3K19, PRRX1, SLC20A2, MEF2C, IP6K3, ATG7, ACTN2, CDK14, TEAD4, RBL1, SCNM1, DNAJB2, ST6GAL1, EYS, BCAR3, ZHX2, NCOA3, BACH1, HERC4, KLF13, NCEH1, FBXW4, IL6R, NFIC, ATP1B1, ZCCHC8, CRK, NDUFB10, FUS, RPL10, ANKRD23, MAPRE2, MB, FBXL13, SLC22A3, CYP2J2, MT-ND4L, GPD1, BRAF, COLGALT2, ALK, HES1, TXNIP, PDE4D, MAX, KCND3, SLC25A34, PRUNE2, C1RL, BDH1, EEF1B2, SEPTIN1, MYL3, ZNF585A, SLC35F4, CAMSAP2, ACSL1, SLC7A5, SFMBT2, RPS14, TOP1, ARHGAP12, TRIM2, OXNAD1, DIAPH2, RPS25, C12orf75, SH3D19, ARSG, ATP5F1D, UQCR10, NPAS3, MBD6, KLF12, ST3GAL3, R3HDM1, STK33, CBX1, ZNF827, COL4A3, ME3, COL13A1, SAMD4A, DUSP1, TRIP12, MBTD1, MDM2, ACSS1, MET, AMOTL1, TECR, SEC13, TMEM131L, MANBA, RASA1, SLC22A4, MRPL19, KLF9, PARD3, STAU2, ARIH1, GBX1, FOXP1, KLC1, NRIP1, RAB8B, KLHL8, RPL32, COQ10A, NAA30, UMAD1, RAB11FIP3, G0S2, CALM1, RPS7, MAPK1, MFGE8, AFDN, ARMCX4, PIK3R1, RALGPS1, NKAIN3, DNAJA4, DECR1, STAU1, IQGAP1, ATP1A4, ADCY9, FKBP5, BCL2L14, DRC8, HSDL2, EXOG, YPEL1, GAB2, LTBP1, DDX60L, HMOX1, MYL2, FAM219A, MYOM1, PPM1L, ZNF106, RPL21, RIN2, PLCB1, LNPEP, ZFP36, DAPK2, TULP3, TRIM44, ERBB4, UBC, DPYSL3, CEP112, GRB2, RSU1, B4GALT5, RPL36, LMOD2, CRPPA, YWHAQ, RPS29, CNNM3, RAPH1, BLVRB, ZNRF3, GNA12, RIPOR2, SAMD8, SETD2, AMD1, PTRH2, LY75, TRIM54, NME7, ABCB7, ADSS1, RPS5, RAI1, RPL35A, BCL2, ELF1, AGL, AOPEP, PLIN5, FBXW7, SCFD2, PALMD, RGS3, RPS6KA5, TSPAN8, OBSCN, ACADVL, EIF3J, SGCE, CC2D2A, MED13L, MAML3, RPS4X, RYR3, HINT1, PCGF5, MT-ND5, MAGI1, NIPSNAP2, AEBP2, SLC26A5, MYLK3, WDR20, LAPTM4B, RASGRP3, MGST2, CSRP3, RPS20, LRMDA, PANK1, IBTK, SUMF1, ETS2, PPP1CB, OSBPL1A, SPMIP1, DDX5, ZC3H12C, RPL18A, ZNF48, STK38, MARK4, MAP4K4, FEZ2, EEF1G, MAK, CDK8, MAN2A1, LDHA, HIBADH, COX6A2, NR1D2, RAB1A, LIMK2, EPHX1, ALPK3, RPS6KA2, HECTD2, PROX1, HOOK2, SRP14, TOMM7, CFAP100, SLC35D1, PKP4, MAP3K12, CDC42EP3, SLC24A3, PLXNA2, MLYCD, PKM, CPT1A, MMP2, AIG1, KCNQ5, ARPP19, ELL2, NNT, RELL1, MROH8, ARID5B, RAF1, RPRD2, ABRA, PPP1R1C, MAN1C1, TNFRSF1A, SLC3A1, NDUFB9, PTPN3, ATP6V0A1, PIK3R3, CHKA, MCU, COXFA4, ZNF385B, XYLT1, HIGD1C, EXOC6, DYRK1A, MRPS7, TNNI2, LRRC7, PRKCA, SF1, ENOX1, LMBRD1, NT5DC1, RPL7, B2M, SESN1, CTPS2, TOM1L2, FAM13C, HDAC9, RPL30, UBE2R2, KIAA1671, ATP6V1F, CBFB, STAG3, ARHGEF6, TAFA2, FAM110B, PFKM, KATNA1, FOXO1, FOCAD, NIBAN1, AFG2A, PPP3CC, NGDN, TMEM182, ADAMTS17, CMPK1, MAOB, ESRRA, ECH1, ZCCHC9, RPL38, HERC1, DNAAF9, RPL11, FAM151A, TNIK, RPS2, PDK4, ARMC2, PRKAA2, COBL, ZNF254, ABLIM2, GAPDH, THOC2, SRL, TOGARAM2, SCP2, CISD1, RPL37, SPIDR, SLC25A4, AZIN1, TEP1, RPL13, NOS1, PHLPP2, GIPC2, CLIC5, ANGPT2, LSS, INPP4B, ANK2, MTCP1, TBC1D23, DZIP3, SLC38A2, TOB2, CES3, PAM, RAB2A, RICTOR, SLC38A1, LYPLAL1, QKI, RTN4, PLIN2, NFKBIA, B3GNT5, C2CD5, OMG, SBNO1, CMYA5, RPLP0, PPP1R3A, NDUFA1, ADAM9, RPL22, RCAN2, CAMKMT, VIPR2, CDKAL1, GSN, RREB1, LGR5, CCDC198, TENM3, HS3ST5, TESK2, ASH1L, DST, KANK1, RPS12, UBAP1, GABARAPL1, FOSL2, USP24, CPD, EYA4, MACROH2A2, PBX1, REEP1, MAPT, RPS28, HEATR4, BTF3, TTC7B, CTNNA1, SDC4, SLC49A4, TNNC2, TMEM245, METTL15, BLTP3B, ITGAV, GBE1, ZNRF2, EPB41, SLC16A4, ETV6, MBP, IER5, MMP24, PTPRK, SLC25A12, LRRTM3, ATP5F1E, TBC1D12, DIS3L2, TFDP2, RPL27A, CHP1, FGGY, RBM23, MEF2D, USP3, TSPAN3, ST3GAL6, KCNB1, RBFOX2, PPP1R2, MTHFD2L, RPL8, BAZ1A, LCLAT1, CMSS1, SF3A3, NUP210L, JAZF1, NFE2L3, RPL24, PTEN, GPD2, G3BP2, TRPC4AP, GRAMD2B, ABCA5, TARBP1, CYSTM1, B4GALNT3, PYGM, CCN1, PTCD1, SEPTIN9, UBAC2, CUL3, AUH, SRSF4, CALCOCO2, BABAM2, NEDD4, GALM, VSIG10, HEMK1, RFTN1, RASSF5, SSH1, CFD, TULP4, AUTS2, ATP5MC3, NSMAF, CCNK, APBB2, SLC16A10, SMC6, AFG1L, EIF4E2, GCFC2, DES, ATOSA, MRNIP, PDE5A, EPHB1, ANAPC10, PHACTR4, MYL6B, MT-CO3, KLF10, ESRRB, FARP2, SKIL, HSPA9, KIAA1958, PDZRN3, SPPL2A, TRIO, PSTPIP2, CUEDC1, PDE7B, SPAG1, TTC7A, OGA, SSH2, FSD2, ACMSD, EPB41L5, ANKRD17, FBXO10, BTG2, THRB, PPP1R10, TTLL11, USP2, LUC7L2, SLN, PCYT1A, PPM1G, ALMS1, ARPP21, RPL10A, DLG1, MLIP, STRIT1, IMPA2, PER1, PARM1, C1orf21, ARHGAP23, MYH2, RBMS3, ID1, GRB10, SMAP1, BLTP1, MAPKAPK2, CLYBL, NRAP, NSF, CRIM1, EGLN1, KAZN, DOCK10, CGGBP1, LRBA, RALY, ZBTB38, CCSER2, ZNF423, SLC28A1, RPL12, CHRND, RPL23, LSMEM1, IFT43, LRP4, LPIN1, SLC25A21, AGAP1, MPV17, SUGCT, KBTBD12, TTC23, NHLRC2, TGFB2, ANOS1, ST3GAL1, ABCA6, TTN, URI1, ATM, LCOR, SHLD2, JDP2, RPL28, FANCC, TRIM13, PMP22, TBC1D8, ATP1B4, IGFN1, TBL1X, ARHGAP10, NFAT5, LRP1B, CHCHD3, KLHL41, FOXN3, SLC44A2, ANKRD11, APPL1, SACS, DTWD2, SIRT5, RPL26, PIR, CD36, TCF7L1, SLC22A23, HHATL, ETFDH, ARHGAP42, NR4A3, GAREM1, TMEM70, NPHP1, FAM181A, MYL11, CHPT1, PKD2L2, SFXN4, ACSS3, PTPN14, GAB1, CEP83, KAT6A, CASZ1, RPS11, CEP128, MAP3K5, ENAH, HADH, CYTH1, PACRG, ESRRG, VPS8, TSPAN7, LPAR6, EIF4G3, TFCP2, TRA2B, SLC22A5, RPL41, MT-ND2, COX4I1, PIGB, CDIN1, ATP5F1A, MYOZ2, PCCA, SEMA6A, COP1, UQCR11, ACTA1, PDLIM3, JUNB, BTBD1, CPVL, HSPB8, H1-10, MBNL2, TCAP, ARHGAP29, FBXL17, BEST3, OSBPL6, LRRC39, ZNRF1, ATG10, ALPK2, CELF2, KLRD1, RALGAPA2, LPP, RPS26, ZRANB3, DNHD1, FTH1, LRRC8D, C10orf71, BIN1, DLGAP4, MYO5A, MYH7B, CBR4, PADI2, RPS16, DISC1, KCNMA1, CAMTA1, HDAC5, RUFY1, AHCYL2
